Paper: PMC12353796
Source: Rummagene, which extracts columns of genes from supplementary tables. Genes are given as human symbols even where the study used another organism, and not in the table's order.

Column: 41435_2025_Article_342.nxml-Table_1-Id
Genes (5): CYP26A1, DRD4, WNT5A, NAT1, BDNF

Column: 41435_2025_342_MOESM2_ESM.xlsx-Supplementary_Table_1-Gene_Symbol
Genes (371): ITPR1, BAG6, RRM2, DVL1, AMBRA1, TGFB1, BDNF, CECR2, PLK1, PAX2, CDH13, MARCKS, NOG, SIRT4, TBXT, GGH, APOA5, NAGS, PRICKLE1, ADPRH, PAX3, EPHX1, ERCC1, RELN, IL1RN, DPYD, ME1, PRICKLE2, PAX1, PTCH1, NGF, CYP2D6, VANGL1, CXCL8, DHFR, FKBP8, XK, ZIC2, CYP2C19, PAX7, TULP3, FOXD3, TIMP3, OTX2, PDGFRA, PRMT2, LRP2, WNT3A, CRP, CYP2C9, GSTT1, ZIC5, SLC19A2, IL10, KRAS, GSTP1, CST3, RAD54L, ADAM17, DNMT3L, BMP4, APOE, CRABP2, MTHFD2L, DVL2, QDPR, FZD9, SOX3, CHKA, CYP2A6, SOX10, SOD2, UROC1, NAP1L2, AFP, NFKB1, NES, WNT1, MTR, GLI2, IRF6, RUNX3, CCK, NR2E3, DDC, OTUD5, GLI1, FPGS, PORCN, HNRNPH2, TP73, ITPK1, DAAM1, RNMT, HLA-DQB1, MTHFR, ITGB1, FZD3, RFX1, AKAP9, AMT, ABO, ZIC3, CD55, RAD51, ISL1, ALDH9A1, CYP2E1, CD36, SOX9, ADH5, WNT5A, H3-7, H2AC18, LRP6, DLC1, SPTBN1, TAGLN2, CTH, DRD4, MSX2, PLEKHB1, CARTPT, ALDH1L1, NPY, TYMP, MNX1, AHCY, ETFA, TBX6, VDR, GFAP, GRHL3, NOS1, MTHFD1, MLH1, RASSF1, PHGDH, RFC1, CUBN, DNMT3B, NOS2, LIG4, MMAA, HES7, SLC6A19, MTHFD1L, SLC25A32, PRMT1, CTNNB1, GNMT, AMN, DACT2, CHRD, FGF2, GLI3, PTGDS, DNMT1, GGT1, BHMT2, MSX1, WNT11, GAMT, GCM1, C2CD3, FOLH1, ZNF699, CYP26C1, FRA10AC1, CDH1, ALDH1L2, PRKCA, GPR161, ELK1, CAMKK1, NQO1, FOLR1, GDF6, MAT2A, FGF8, SEC24B, UMPS, GADD45A, TTC21B, GRHL2, GCSH, HOXB1, DHPS, FDXR, TBX1, SHH, SARDH, TRPM6, CELSR2, MTHFD2, INS, BRCA2, ALDH1A2, PRKN, NAT1, TCN1, BRCA1, WNT4, SLC19A1, XPC, PNPLA8, MTRR, NF1, PCYT1A, KTI12, VIM, MLYCD, ALDH2, MSH3, IFT88, CRABP1, FOLR2, GATA1, CDX2, ERCC5, GRHL1, EPO, VANGL2, CHDH, LMBRD1, AASDHPPT, POLG, PTS, ARG2, FTCD, VEGFA, LACTB, NCOA3, MYEOV, PCBP1, FTH1, RAD9B, ARL13B, GART, MDM2, CELSR1, AOX1, SCRIB, TPMT, ERCC4, ALX1, SHROOM3, NRF1, UBE2D2, TYMS, CYP26A1, FZD6, XRCC2, NQO2, MAPK1, INVS, DNMT3A, EN2, FUZ, BCKDK, ZIC1, DACT1, CELSR3, CASP3, EPRS1, ATM, DVL3, GAPDH, SUFU, UGT1A1, LIAS, TMEM67, CHEK2, MMUT, TP53, PON1, PARD3, TP53BP1, CYP1A1, FASLG, CYP26B1, ATIC, ADSL, SIX3, MTHFS, NAT2, MAPK3, PCSK9, RELA, TCN2, FUT2, LRP5, MAT2B, JUN, PCMT1, IGF2, BCHE, NOTCH1, BCO1, AMD1, CERS6, KMT5B, HTT, PAPPA, NNMT, MGMT, ST20-MTHFS, WNT7A, TRDMT1, CITED2, ALX3, PAX6, AKR1A1, NFKB2, ICMT, SHMT2, GHRL, FOLR3, XPA, ANKRD6, CDKN2A, SLC46A1, COQ3, SOX2, ERCC2, PEMT, CETP, UCP2, ADH1B, IZUMO1R, HLA-DQA1, SERPINA3, CSN1S1, ACTB, MAPK9, TGFBR1, MARCKSL1, SELENOH, CBS, GSTM1, MESP2, DHFR2, ERBB2, BHMT, CD320, ZBTB25, FAS, ABCB1, IL1B, PRSS8, ERCC3, XRCC1, COMT, MAT1A, ABCA1, ACHE, ALX4, SHMT1, CCL2, CTPS2, RAB23, PTK7, DROSHA, ABCC4, ALB, NOS3, TFAP2A, OGG1, GLDC, XRCC3, CGB7

Column: 41435_2025_342_MOESM4_ESM.xlsx-COX_TCGA_yesuan-gene
Genes (138): SHROOM3, RAB23, DNMT3L, ADH1B, CGB7, CRP, NQO1, CXCL8, MSX1, CRABP2, GCM1, ZIC5, PDGFRA, DNMT3B, AFP, ABCB1, OTX2, MSX2, SOX10, FOXD3, GNMT, ARG2, UROC1, SLC6A19, SHH, FGF2, CYP1A1, BCHE, IL10, SELENOH, SLC25A32, ALB, CARTPT, TRPM6, GRHL3, MTHFS, DRD4, FOLR2, BDNF, NAP1L2, WNT11, TMEM67, BHMT2, WNT1, TP73, PRMT1, NOS1, GDF6, MESP2, TBX6, PRICKLE2, PLK1, GCSH, LRP2, PEMT, CDKN2A, NAT2, AHCY, TBXT, PRKN, NGF, WNT3A, CECR2, GRHL1, MTHFD2, PCSK9, SLC46A1, PLEKHB1, VEGFA, SOX9, CD55, FZD9, ALX1, IL1RN, FAS, GSTP1, PHGDH, TFAP2A, RAD54L, TCN1, CBS, CD36, CYP26A1, CELSR3, PCBP1, FGF8, ITPR1, FZD3, RELN, EN2, TCN2, BRCA2, DLC1, VDR, MAT1A, IGF2, ATIC, BMP4, GATA1, RRM2, CITED2, AKAP9, SHMT2, CSN1S1, NAT1, APOA5, CELSR1, ADSL, FOLR1, MARCKS, NPY, CYP26B1, HES7, BRCA1, AOX1, GLI3, COMT, ZIC2, MYEOV, PAX7, PTK7, SOX2, WNT5A, AMN, PAX3, DPYD, WNT7A, PAX2, EPO, FPGS, CRABP1, UGT1A1, XRCC2, DHPS, SIX3, GGH, GSTM1, MTHFD1L

Column: 41435_2025_342_MOESM5_ESM.xlsx-xt_output1_yesuan-Gene
Genes (19): AHCY, WNT3A, NGF, NAT1, DRD4, LRP2, GSTM1, CD36, FZD3, GSTP1, CDKN2A, CYP26A1, WNT5A, NAT2, PLK1, HES7, EPO, CRABP2, BDNF

Column: 41435_2025_342_MOESM6_ESM.xlsx-coef_table_lasso1_yesuan-Gene
Genes (13): GSTM1, WNT5A, CD36, CDKN2A, EPO, NAT1, BDNF, PLK1, LRP2, CYP26A1, GSTP1, AHCY, DRD4

Column: 41435_2025_342_MOESM7_ESM.xlsx-TCGA_muticox_yesuan-Unnamed_0; 41435_2025_342_MOESM7_ESM.xlsx-TCGA_muticox_yesuan-id
Genes (9): PLK1, CD36, NAT1, GSTM1, WNT5A, CYP26A1, AHCY, DRD4, BDNF

Column: 41435_2025_342_MOESM12_ESM.xlsx-Supplementary_Table_11-Name
Genes (5): BDNF, WNT5A, CD36, CYP26A1, GSTM1
